Gene lists read by software from the paper's tables and supplementary files (Rummagene). Names were converted to human gene symbols, whatever the organism studied; row order is not kept.

Genes (16): NEURL2, CELF1, CYB561, ZNF439, TMEM121, TWIST2, ANKRD62, FFAR4, SLC38A4, CEBPB, PSG2, ST6GAL2, AANAT, LRIG3, ZNF843, TNN
Column: tlcr-09-03-682.nxml--Ensemble_ID; tlcr-09-03-682.nxml--Symbol
Caption: models. Moreover, only 22 genes had a non-zero coefficient in 80% of the patients (**Table 2**)  Set of 22 genes in the final modelCELF1NEURL2CEBPBAANATTMEM121TWIST2TNNST6GAL2SLC38A4FFAR4LRIG3CYB561DPP9-AS1C5orf60ZNF843ANKRD62ZNF439PSG2

Paper: PMC7354143
